Gene lists read by software from the paper's tables and supplementary files (Rummagene). Names were converted to human gene symbols, whatever the organism studied; row order is not kept.

Genes (7): ATP5PF, F2, F3, F5, F7, F8, F9
Column: v1.xml-Table_1-Formulation

Paper: PMC10191180
